Paper: PMC8980709
Source: Rummagene, which extracts columns of genes from supplementary tables. Genes are given as human symbols even where the study used another organism, and not in the table's order.

Column: Table_1.DOCX-2-Gene
Caption: and −1, and P-values < 0.05 under each drug treatment condition are given in **Supplementary Table S1**  Click here for additional data file
Genes (6): DNMT1, DNMT3A, MECP2, TET1, TET2, TET3
